Gene lists read by software from the paper's tables and supplementary files (Rummagene). Names were converted to human gene symbols, whatever the organism studied; row order is not kept.

Genes (7): CYP11A1, CYP19A1, CYP1B1, CYP17A1, CYP3A4, CYP1A2, CYP3A5
Column: 1471-2407-7-123.nxml--Gene
Caption: Genotypes were obtained for **2**  CYP genotype frequencies in colorectal cancer cases and controlsCYP1A2CYP1B1CYP3A4CYP3A5CYP11A1CYP17A1CYP19A1

Paper: PMC1925111
